Paper: PMC7406880
Gene lists read by software from the paper's tables and supplementary files (Rummagene). Names were converted to human gene symbols, whatever the organism studied; row order is not kept.

Column: ol-20-04-11877.nxml--Unnamed_0
Caption: CXCR4 and CXCR6 expression levels have longer OS times (HR=0.59, 0.56 and 0.49, respectively; **Table I**)  Survival analysis of the CXCR subunit expression levels in patients with early-stage PDACSubunitCXCR1LowHighCXCR2CXCR3CXCR4CXCR5CXCR6
Genes (6): CXCR1 CXCR4 CXCR6 CXCR5 CXCR3 CXCR2
